Paper: PMC12354852 (part 2 of 4)
Source: Rummagene, which extracts columns of genes from supplementary tables. Genes are given as human symbols even where the study used another organism, and not in the table's order.

Column: 41467_2025_62818_MOESM3_ESM.xlsx-Sup_Data_2-Unnamed_15
Genes (1078): MARVELD1, TMEM161B, CYBC1, VMA21, IGDCC3, SUSD1, CD22, DYSF, SEL1L3, ZBED8L, PIANP, HAS1, MGAT5, CLDN12, MS4A4A, DLK2, FAM209B, OR3A1, TECTA, TPBG, ZDHHC13, CD300A, TPCN1, TBC1D5, RHCE, SYNGR4, F2RL1, ADGRD1, MFSD1, MANBAL, HBD, LEPR, SLC4A3, ABHD12, SEZ6L2, TLCD1, SMIM3, TMEM126B, LTB4R2, LYSMD4, ATP13A2, GET1, ZDHHC14, LINGO1, PIGQ, ARMCX6, CCDC9B, GBP2, RADX, PCDHAC2, RIPOR1, PLPPR3, GTPBP1, SLC26A7, ITPRIPL2, CRLF1, TRPM5, SLAMF6, TMEM248, WBP1, TMEM218, DSG1, C1QTNF6, LMBRD2, PCNX1, FOCAD, DISP2, RUFY2, TM2D3, TMCC3, ITFG1, WDR83OS, CCRL2, TSPAN5, PRRT2, ABCC10, MLNR, GPR135, ATP11B, BRI3, DLK1, KCNK5, DSC2, ZCCHC2, GPR161, TMEM184B, GAL3ST4, OTULINL, KRTCAP3, PTTG1IP, LPAR6, PCDHB7, LRRC32, CATSPER3, SLC38A8, NIPA2, LRIG1, LEMD3, GOLM2, FAM8A1, MEST, FAM234B, HEATR5A, SLCO4A1, CATSPERD, GPR45, SLC22A10, ARLN, LRRTM4, TSPAN7, GINM1, IFITM1, TMEM14A, FAM241A, TMEM144, GDPD5, DRAM2, TMEM88, IGSF3, BLCAP, ARMH3, PCDHB1, GALR2, TMEM63A, SLC26A6, SMIM10, CCR6, CLDN11, SYS1, TMEM39B, CD53, PACC1, BAMBI, PANX3, FNDC3B, GPR34, SLC5A12, LYNX1, NRM, ODR4, GIMAP2, ZP3, TMEM164, TMIGD2, UNC5B, LRRC8C, DIPK1B, WDR26, SLC31A1, SLC10A4, FGF6, TMEM198, LTB4R, NT5DC1, SLCO1A2, CBARP, LYPD3, CFAP65, MFSD12, ATP1B2, CXCR2, CDON, TSPYL5, GPR146, SLC26A4, SPPL3, ST6GALNAC6, JAM3, SLC44A2, GJC3, EVI2A, PLPP6, PMEL, ALKBH5, SLC29A4, MBOAT1, MS4A6A, TREML2, SLC35G5, SLC9D1, ATP8B4, PAQR4, SLCO4C1, TAS2R5, GALNT18, CNTNAP1, C3orf18, CPLANE1, CELSR2, STRA6, CARNS1, CLPTM1L, FAM180B, GPR84, AIG1, OR1E1, LRRC8E, ITGB7, SLC43A2, CTXN1, FAM171A1, SVOPL, SLC39A8, ITGAX, R3HDM2, GPR63, GPR153, IL17RA, PLEKHB2, SEMA6B, ZDHHC1, AQP8, DLG2, PTH2R, C1orf50, SH3TC1, FAM174A, ZFYVE27, CADM2, RGS9BP, GPR180, IL27RA, FZD2, GGT7, TMEM97, SMAGP, NEMP2, COLQ, SLC38A2, FAXDC2, TMEM80, C12orf76, TMEM217, SIGLEC10, ENDOD1, SLC22A15, TRAM2, KCNQ4, NCR3LG1, TMEM259, PTAFR, PEAR1, FRYL, RTP3, GPR137C, BTN1A1, SLC2A12, TMEM177, PEAK3, EFNA4, CD7, TPCN2, ZDHHC5, MIA2, SMCO4, MUC12, GFRA3, ORAI2, FUCA2, SLC46A1, TXNDC16, PNLDC1, SLC67A2, ARL6IP6, CLEC2D, ADGRG3, APOL1, TMEM63B, CNPPD1, N4BP2L2, PLVAP, ATP6AP2, NLRP6, MCUB, DPY19L4, ADGRG1, LINGO3, IFRD1, DGCR2, SLC2A14, IL33R, VASN, CMTM2, JAML, GRAMD1A, ATP1B3, TEX2, MAS1L, TTYH2, GPER1, TSPAN3, MFAP3L, MFSD6, REEP4, DCBLD2, TMEM192, SLC35G2, ERMAP, MIP, TAS1R1, CYB561A3, ADGRA2, PARP11, NCR1, SLC22A23, CD84, ARMCX3, SMIM8, FRRS1, ENTPD8, CLSTN1, KLRK1, TRAM1L1, GIPR, ANTKMT, TMBIM1, MZT2B, GCNT2, LMBRD1, ZDHHC23, SLC31A2, ATP11C, SMCO2, EMD, TMEM106A, SLC37A1, TLCD4, ST7, CD34, MEGF8, LRIG2, TSPAN6, CNIH3, TMEM156, FADS6, KCNC3, IFT140, SLC22A1, ST6GALNAC3, PRRT3, SLC9A5, TMEM38A, OR8A1, SLC39A3, LSMEM1, TMEM138, WDR90, SLC9A2, CD96, TMEM242, TMEM243, IL4R, FUT4, CDHR4, SLC35D3, CNGA3, TANGO6, SLC37A3, SLC30A10, LRRC8D, GALR3, BTN3A3, OPN3, OTOP2, S100A10, KLRF1, SSMEM1, DCBLD1, CALHM3, HACL2, RHBDL1, KCND1, PRRG2, LPCAT2, NSRP1, CMTR2, TMEM181, TMC4, RETREG3, ELFN1, CD47, TMEM237, TMEM9B, LST1, VANGL2, TMEM219, SNX14, DEXI, DCST2, SLC41A1, RHD, PTGDR2, OR13A1, TMEM45A, GPR156, PANX2, TAS2R13, C11orf24, LRRC37A3, TCTN3, ESYT2, CELSR1, AMIGO1, NBEA, CLCA2, COL23A1, CDH8, SIDT2, TMEM203, SUPT20H, CCDC167, TSPAN15, CNST, LTAP1, VSIG4, TMEFF1, SLC2A11, CAMSAP2, KLRC1, ARSK, SPATA9, ITGA7, WBP1L, SLC28A3, SLC4A7, PLAAT4, ACBD4, CEACAM19, ZFTRAF1, UQCC4, CYB561D2, TM2D1, NEMP1, CCR10, SLC3A2, MRGPRX2, DMAC1, SLC37A2, SELENOK, JAKMIP3, TMEM260, XKR8, AQP10, PLPP7, SMIM20, NPTN, TP53I13, DPY19L3, ADGRE5, TMEM60, VN1R1, RMP64, SLC7A6, NCR3, MFSD2B, FAM209A, TMEM62, MTNAP1, AGPAT4, RPAP2, CLIP4, LAPTM4B, OSCAR, DCHS2, SLC6A19, ROBO3, TMEM44, TMC7, TMEM182, CD83, FZD5, KCNJ4, TMEM121, MPZL3, MXRA8, SLC24A3, ATP8B3, SUCO, BRICD5, ALG10, BEST2, SMIM19, TMEM86A, OR2W3, TRPV4, ITGAM, GRAMD1C, ZMYM5, MANSC1, ENHO, IL20RA, CACNA2D4, MOSPD1, CDHR1, KISS1R, SLC26A2, NDFIP1, SLC34A3, OR2AT4, IZUMO1, SYNE3, PRRT4, SLC24A2, SMIM14, CHST2, ADGRA3, MCAM, ANO9, ST6GALNAC4, CDCP1, ITM2C, BCAM, TM7SF3, PODXL, FLRT1, LY6G6C, IZUMO4, VNN2, INAFM1, TMCO4, TMEM184C, CLDN6, IFITM2, ICOSLG, ARSL, LRRC37B, SLC24A1, TMEM101, SIGLEC8, CLEC4A, INO80C, NPDC1, GPBAR1, SLC5A5, ZDHHC24, OR2T33, CDHR2, TRDN, TMEM200B, C6orf89, ENTPD1, VIPR2, SLC6A16, SLC9A7, SPRY4, TMEM69, FLVCR1, SMIM12, GPR160, GOLM1, P2RX6, TMEM185B, TMEM18, KLRG2, SNX29, ST3GAL3, RGSL1, TMEM25, ADGRE2, TLCD2, HAPLN4, ERMARD, MEGF9, UQCC3, VANGL1, ICAM4, ELAPOR2, TMEM128, SAXO6, PRRT1, RMC1, NKG7, NINJ1, CRB3, SLC10A7, CMTM4, RGS5, CD276, MILR1, HBEGF, SLC35D2, SLC16A10, CALHM5, SLC35A2, CD69, EFNA4-EFNA3, TMEM238, LRIT3, HEPACAM2, PABIR3, RMDN2, EPHX3, CLCN6, CLCN4, CDH24, GPATCH2L, LDAF1, PODXL2, GDPD3, CD58, SLC75A1, TRIQK, XKR3, SETD1B, NCAM2, OPN1SW, ATP1A4, SYPL2, SPG11, ITGAE, CLCNKB, FAM24B, RHBDD2, VIPR1, AQP3, ENTREP3, TMEM170A, ANTXR1, CHST11, EVA1B, SEMA6C, IGSF9, LRIG3, PRR7, SLC20A2, APOL4, LAG3, MPZL1, SLC12A9, CLDND2, GDPD4, CCDC50, HBG2, QSOX2, KREMEN2, NCEH1, DPY19L1, ADGRB2, TSPAN18, AMIGO2, SLC66A3, B3GNT5, ZDHHC21, TCTA, OR14C36, ATP2B4, METTL21A, SLC35F3, LMBR1, ATP1B1, TMEM150A, SLC38A1, HTR3B, ANO6, SUSD6, SLC45A4, CMTM6, NKPD1, ADGRG5, DCHS1, TMEM245, FZD4, SLC43A1, CHST3, ELP6, KLRC2, TMX4, TMEM179B, ESAM, SLC39A11, SLCO6A1, TMEM209, TMEM67, GYPA, SETD5, TMEM190, REEP3, SLC68A1, ATPSCKMT, IL17REL, ZDHHC18, RHBDF1, CCDC159, GPR137, TPBGL, SEZ6, ORAI3, GPR35, SLC71A2, OTOF, GYPE, SPINT1, NALF1, OR2T4, GRINA, CATSPER1, S1PR5, CCDC25, F2RL3, GJC1, IMPG2, RELT, DENND4C, SLC35F2, PAQR6, BST2, LRCH3, SLC4A8, FXYD7, LRFN3, ST8SIA5, IL20RB, PGAP6, SLC35E4, LRRN2, OR7D2, CD82, TMEM94, SLC35D4, CD151, MIGA1, LRTM2, FZD9, SIGLEC9, KCNQ5, SLC15A4, RELL1, TMEM151B, CCR2, DHX36, PLXDC1, TAFA2, RHBDD3, LNPK, FNDC5, LRRC37A2, TMCC1, ST7L, TMEM273, SLC7A7, ODAD1, SNORC, DUOXA1, RPRD1B, HJV, EFCAB14, PRRG1, ELAPOR1, TMEM41B, VSIR, TMEM43, SLC49A4, PNISR, CELSR3, SDC3, INTS5, PWWP2A, GRPR, MOSPD3, GALNT7, SELPLG, CRELD1, CYB561D1, B4GALT7, SLC9A8, CNEP1R1, NDST2, CLDND1, GP1BB, SLC33A2, TMEM54, ZPLD1, ICAM2, RABGAP1L, METTL15, TMEM154, HCN3, SLC35A5, CNTNAP4, LEMD2, KCNS3, SLC9B1, CTAGE1, SLC41A2, FAM3D, VSIG10, UBALD1, RRH, TMC5, IFI27L1, KCNE3, PAN3, PCDHB3, IGSF8, CD37, FAXC, PI16, SEMA4B, ZDHHC12, SLAMF7, NECTIN2, LRRC4B, VSTM4, SORCS1, IGSF1, PHETA1, SLC18B1, KCNS1, TMEM267, CDH15, PCNX3, FLVCR2, CLEC6A, METTL2B, P2RY11, SCN8A, NIPAL3, TMEM254, TVP23C, COA1, SIGLEC12, ABCC6, CCDC141, GDPD1, RNFT2, RHBDL3, ATP2B1, B3GNT4, LYSET, ATP9A, NIPA1, LHFPL2, LDLRAD3, TSPAN32, TTYH3, TMEM158, SLAMF1, SHISA4, TSPAN9, UNC5CL, TMEM68, ZDHHC20, TAS2R3, SMPD2, ITGA10, TMEM129, TMEM64, ROM1, TMEM59, GDAP1, SLC6A20, SYNE4, TMTC4, ATRN, ZDHHC6, SLC10A3, TMEM116, ULBP2, SLC60A1, TMEM175, ALOX5AP, MBOAT7, IL1RAP, IL17RE, TMEM131, SECTM1, ST3GAL2, SMIM11, SLC26A11, TAS2R19, SLC38A9, BPNT2, MUC4, SLC60A2, CIP2A, KCNJ15, MINAR1, TSLIG3B, TNFRSF13C, YJEFN3, ENG, SCARF2, MIGA2, SLC16A13, TMEM134, CATSPERG, SLC38A5, BEST4, TMEM86B, ANO7, TAF1D, ZDHHC7, MGAT3, ZMYND12, DENND5B, MRGPRF, STMN1, SUSD3, TBC1D19, IL13RA1, TMEM92, SLC23A2, FER1L6, IL17RB, CLDN23, GLT8D2, NLGN2, TSPAN10, XK, SLC9A9, OR2T12, TLCD5, SYNGR3, SLITRK5, XG, SPRED1, SLC46A3, BTN2A2, CLDN9, BTNL9, KCNK13, SLC38A12, NINJ2, CNNM2, P2RX5, CDH19, CD101, TMEM234, GPR65, HAVCR2, RHBDF2, TMCC2, CLDN15, C1orf162, TXNDC15, SLC67A1, CCNJL, TSPAN4, TGFBR3L, LPAR5, MYADM, NECTIN1, IL17RC, CEMIP2, LRRC25, GPR75, OR2AG2, ST3GAL5, ACKR5, CR2, TMEM231, OR8G5, SLC6A6, TMEM87B, TMEM106B, C3AR1, IGDCC4, GP5, NLGN3, KLRG1, TMEM127, MC1R, CASD1, MFRP, SIT1, CEP120, TMEM170B, CDH18, SLC39A5, CNTNAP3B, SMIM15, CDH26, CDH17, TMEM183A, MIMS2, FITM1, TMEM53, IL18RAP, TEX10, IRGQ, TMEM145, TMEM120B, NFASC, GPR162, BTN3A2, DSG2, SLC16A9, EOGT, ILDR2, ANKLE2, KREMEN1, NETO2, SLC52A2, ARMCX1, SEMA4C, OR2B6, MS4A3, GPR19, CATSPERE, LANCL1, IGFLR1, GPR3, ARMCX2, GRAMD2A, KIRREL1, TM6SF1, VMA12, UGT2A2, SLC23A3, TMEM52, TSPAN12, EMC10, KIRREL2, TMEM14B, CD226, SERINC5, MUC15, ASIC1, CD164L2, SLC4A11, KLRC3, TMEM107, CD99L2, SLC41A3, NSUN3, SARAF, CD72, QTMAN, SMIM24, TMEM135, PCDHB2, RALGAPA2, IL18R1, CLDN7, CLSTN3, MCEMP1, METTL25, TAS2R4, ERVFRD-1, LRFN4, ACKR2, TMEM51, SLC35G1, B3GNT2, CKLF, CMTM1, LY6G5C, PARP16, PLEKHM3, TMEM81, CD79B, SLC48A1, CCR7, SMIM7, KHDC1, GJD3, LRCH1, MGAT5B, TLCD3A, TMEM216, TSPAN14, ABCG4, FAABTP, LLPH, FNDC4, HHLA2, TMEM163, TMPPE, TMEM74B, OR52A1, CCR4, RETREG2, CARD19, DIPK1A, SLC44A5, MPZ, CNNM3, TVP23A

Column: 41467_2025_62818_MOESM3_ESM.xlsx-Sup_Data_3-Unnamed_2; 41467_2025_62818_MOESM3_ESM.xlsx-Sup_Data_3-Unnamed_6; 41467_2025_62818_MOESM3_ESM.xlsx-Sup_Data_4-Unnamed_6; 41467_2025_62818_MOESM3_ESM.xlsx-Sup_Data_5-Unnamed_5; 41467_2025_62818_MOESM3_ESM.xlsx-Sup_Data_6-Unnamed_5; and 1 more
Genes (1946): PABPN1, NOL10, ZBTB35, SSU72, IRF7, MED16, ZNF566, SUSD2, TOX3, BRD2, MTF2, TLE3, ZNF510, SMARCA2, ZFR, POLR2C, ZSCAN9, AGGF1, ZNF200, CPSF7, SF3B3, GTF3C4, ASH1L, TCF12, FGF22, ANKRD16, ZNF239, CAMTA2, OVOL2, MYCBP2, RBM45, LRFN1, ZNF285, DDX50, ANKRD11, ZNF426, FOXN2, RAPGEF5, OSTF1, ZNF280D, SNRNP48, NFKBIA, MACC1, BTD, YTHDC2, KAT8, SETD1A, MESP1, ZNF7, LSM7, TSPYL4, ZNF662, TBX6, NFATC4, ANKHD1, GLI4, ZNF836, THAP9, HES7, ZNF33B, FIZ1, ZNF175, MIS18BP1, SETDB2, ZBTB10, ZNF619, METTL8, ZKSCAN2, YEATS2, REL, WDR83, ELOF1, POU2AF1, IRX3, NR2C2AP, PHF8, ZNF184, TCF7L2, BACH1, JMJD8, PUS7L, MIF4GD, MED19, ZNF35, ZNF503, ZNF567, FOXP1, RNPC3, THAP3, ZBTB7A, MYRF, E2F7, ZNF558, FOXD2, SRA1, ZNF805, HINFP, ERCC6L2, ZNF3, NFIB, ZNF233, ZNF322, TFAP4, ZNF689, ZMYM6, EPC1, HP1BP3, ALYREF, BRF2, REXO1, TFDP2, ZCCHC8, ZNF226, PUF60, ZNF112, MYCL, CREBRF, ZNF653, ZNF585B, AHR, SMARCAL1, ZNF571, PLXNB1, PHF3, ZNF791, NSMCE4A, MAML3, ANKRD44, NOP56, SMARCE1, ZNF852, ESRRA, KDM5C, DNASE1L2, GTF3C6, ESS2, ZNF362, MAGED1, PGP, ZNF277, PABPC3, TIGD2, MEF2A, ARID5A, METTL3, TIPARP, CST1, GIN1, RSL1D1, SNAPC1, KAT2B, RBM28, IKZF4, SKIC8, SSBP4, TRMT10B, ANKRD17, ZNF433, HDAC7, ZNF19, ZNF71, MYPOP, ZFP14, CGGBP1, ZXDB, ZNF32, H4C16, ZNF837, TRMT5, ASCL5, EP300, ZNF273, ZNF430, ZNF480, RAVER2, ZNF675, ZNF283, ZNF101, SNRNP27, PHF10, ZNF714, SRSF7, DGCR8, MAML2, HAT1, GATA5, ZNF396, PRDM2, ISY1, KDM4B, STOX1, GPBP1, ZNF445, KLF12, ZNF132, CXXC5, NCOA2, CSTF1, GTF2IRD2, VEZF1, PHF6, RWDD2B, ZNF783, CITED4, ZNF354A, NR0B2, ENTREP1, SOS2, NOP9, RPF2, NAB2, BRWD1, TERF2IP, CIRBP, ZNF658, THRB, UTP3, ATF1, RPA1, NANOS1, ZNF326, NSD1, SP2, GTF3C5, ZSCAN30, ZNF331, SRSF1, ZNF84, SCAF8, ZNF93, NACC1, ZNF532, HIVEP2, ZNF214, MED14, ETV4, SPNS3, ZC3H14, ZNF789, ZNF507, TFAM, RIGI, ZNF573, TSPYL1, MED8, ZNF468, ZNF81, ZNF20, TEAD2, ANKRA2, ZNF638, SMG5, SAP30, STAT6, ESF1, ERCC6L, ZBTB45, ZNF514, H2BC5, MBNL1, CCDC71, RDM1, ABLIM1, SHANK3, ZNF260, ZNF160, CNOT3, DMTF1, ZNF317, TIGD4, DPH2, HES4, EGR1, ARID2, ZBTB24, ZNF562, ZNF229, POU2F1, ZNF227, ZSCAN22, PHAX, CPEB2, PAWR, FUBP3, EID2, RBL1, ZNF461, PRPF39, ASCC1, YTHDC1, KHDRBS3, ZNF213, THAP11, DNAAF10, TCFL5, STAT4, VGLL4, PRR3, ZNF425, ZNF827, H2BC17, NSUN6, PDCD7, SALL2, NFIA, E2F4, MPHOSPH10, KHDC4, ZNF546, ZBTB21, TRIP4, SART3, GRHL2, EXOSC7, ZSCAN16, TNIP1, POLR2G, ZNF446, ZNF354B, TDRD9, SHQ1, ZNF614, MAFG, ZNF43, NMI, SLC29A2, RIMOC1, ZNF287, ZNF549, TSC22D2, DBP, PRPF18, GLIS3, ZNF394, GPATCH3, TANC2, CREBL2, PNRC2, RFX7, TAF4B, NR4A2, GABPB2, ZNF358, POT1, SMARCD3, ZNF684, NOP10, TARDBP, TLE5, HABP4, SOX2, RBM43, PHF20, NYNRIN, TFEB, KAT6A, MDM2, ZNF354C, NFKBIE, EGR2, ZNF740, ORC1, IRF9, SFSWAP, ZNF225, JUNB, ZFP92, YAF2, DHX40, TADA2A, IKZF5, GTF2A1, HR, TSNAX, NFE2, KRR1, NAP1L4, TAF1C, KCNH3, ZRANB2, ZFP91, ZNF799, DEPDC7, ERCC3, THOC2, POLR3B, NSMCE3, E2F6, RNPS1, KATNBL1, FRMD5, ELF5, ZNF616, ZNF181, ZNF706, ZNF334, ZSCAN31, TRMT11, UTP6, POLR2D, DRAP1, ZNF554, PAK1IP1, EGR3, DDX55, MED24, ELP3, CIAO1, TSHZ1, ZNF529, SMAD5, ZNF248, SSBP3, ASXL1, CTR9, RLF, ZNF268, DNMT1, NFIL3, KLF9, ZNF624, CNOT2, EBF4, HELQ, DVL3, FBN1, ZNF195, EXOSC10, RFX2, BAZ2B, FRG1, ZUP1, ZNF484, ZC3HAV1, ZNF518B, SACK1G, ZFP36L2, HDAC6, ELF3, DIAPH1, ZNF253, POLR3A, UBTF, ZNF772, RGS11, NFKB1, CMTM7, ZNF600, PCNA, ZNF16, HIRIP3, TRA2A, PITX1, TNRC18, KLF13, TAF13, ANKRD22, SNAPC5, NOL12, DNTTIP2, ANKRD54, PRRX2, HNF4A, DDX41, NFKBIZ, SLC2A4RG, ZNF165, POLR2L, NARF, ZFP90, ZBTB14, MTA1, SETDB1, ARID5B, RBM6, ZNF652, NFKBIL1, POLR2B, ZBTB20, ZHX3, ANKEF1, ZNF416, ERI3, BRF1, ZBTB47, CXXC1, KIAA1549, ZNF488, POGZ, GRHL1, TICAM1, ZCCHC17, SRBD1, TEKT4, NUPR1, HOXA3, ZNF114, KIF22, POP4, RBPMS, ZBTB4, BDP1, TCEAL1, ZMAT5, ZSCAN21, ASH2L, RFX1, ZNF582, SNIP1, ZNF780B, POLR3F, HDAC2, SAFB2, ZNF668, ZNF774, SEMA4A, ZNF749, NAF1, NPM2, ZBTB33, THAP7, NFIX, GTF2E2, NLE1, DIS3L, RBM4B, ZNF496, SREK1IP1, ZSCAN2, ZNF383, CEBPD, ZNF148, CIZ1, ADNP, GATA4, SCML4, CTNNBIP1, NMD3, OIP5, ZNF264, KIF13A, THAP1, COPS4, RBMS2, ZNF829, SNAPC2, CRTC1, CLIP2, RCOR1, KLF10, SAMD4A, RPA2, RARA, ASAP1, FOXQ1, ZNF136, SMAD1, ZNF207, ZBTB41, PPARA, HCFC2, DDX21, RBM42, TOX4, NR2F6, EFTUD2, BMAL2, POLR3E, ZXDA, EXOSC5, MITF, RPRD1A, NPAS1, VIRMA, CREG1, RBM41, DCP2, E4F1, SORBS2, ZNF467, RO60, HDAC11, FGF18, FOXJ2, SETMAR, TMPO, GEMIN2, RPF1, KLF3, SCAND1, PRPF38B, NAT14, ZNF763, QRICH1, ZNF347, FAN1, BAZ2A, ALKBH8, ZC3H18, ZNF25, ZNF586, ZNF671, ZNF292, ZNF12, NKX3-1, DUSP5, ZNF790, TCF19, CPSF2, ELL2, MLXIPL, ZNF30, UBN1, PRDM15, USF2, TEP1, ZNF680, ARNT, H3C1, DEPDC1, GPR155, ZNF286A, MRFAP1L1, AGO1, POLR1A, ECD, ZBTB1, MED15, ZBTB44, ID1, JMJD1C, HENMT1, ZNF335, SMARCC2, NCOA1, ZNF608, ANKZF1, BOD1L1, RBM19, TLE6, SCAF1, ZNF773, ZNF133, TNRC6B, ZNF444, NUFIP2, RBMX, SMARCAD1, TRNAU1AP, SOX7, SUPT3H, CIAO3, CACTIN, DENR, TUT4, NFKB2, PAXBP1, RBM47, CSRNP1, NAB1, LGR4, SRSF6, NRL, IRF5, BRD9, DHX58, ZNF639, HELZ, SOWAHB, TCEAL8, AGO2, ZZZ3, TOP3A, PCDH1, ILF2, BAHCC1, RBM17, ZNF493, LSM2, U2AF1, POLR1C, CTBP2, ZNF343, TEAD1, ZNF483, PDCD2, ZBTB43, MED20, KLF5, ZNF587, MBD5, STAT5A, EXOSC4, SMARCA5, CNOT9, SORBS3, CDCA7, ZNF771, JMJD7, NAT10, DDX60, EXOSC2, POLDIP3, ZNF284, CDKN2AIP, ZNF155, POLR3H, MED10, ZC3H4, BZW2, TRMT61A, ZNF219, ZNF721, HOMEZ, KDM2B, ZNF263, MIDEAS, POLR2A, CNOT6L, ZNF470, TADA3, CENPW, TUT1, POU2F2, ASF1B, SLC22A17, NFAT5, ZXDC, ID2, ANKS3, PARN, PAIP2, SMARCD2, ZKSCAN7, GEMIN5, FGFBP1, CNGA1, SIX1, L3MBTL2, PKNOX1, ZNF275, PLXNA3, MACROH2A2, ZFP2, MBD1, ZFP36L1, TINF2, ZNF621, ZCRB1, OAS3, H2AC25, ZNF100, BRMS1L, NFRKB, ZNF367, ANKHD1-EIF4EBP3, ZNF697, ZMYM4, MYB, ZSCAN26, ZNF606, SCAF4, GZF1, ASAP3, ZNF212, NCOA6, KAT2A, SAP18, SOX8, RCAN1, ZNF561, CREM, TFDP1, FOXN3, GATAD1, SMAD9, GTF2F1, ZNF736, KDM1B, ZNF197, HNRNPUL1, ZNF300, ZNF251, PLEK2, HMGA2, RBM38, PALD1, SLTM, ELP4, SATB1, ZNF267, POLR3C, ZNF395, TGFB1I1, ATF7IP, HBS1L, ZNF543, LSM5, TOE1, XPO5, MTF1, COIL, NOC2L, JMJD6, HIC2, SPATA13, RYBP, H3C12, BATF, SETD7, MIER3, SRSF5, ERCC5, SP1, ZNF365, LARP7, ZHX1, H4C3, ZKSCAN4, PNMA1, ZNF670, RWDD1, NCOR1, SRRM1, NR2F2, RUNX3, ZNF431, U2AF1L4, NPM3, HES6, MED18, RBBP5, CELF5, MYBL1, BRCA2, EYA3, DMRTA1, ADAP1, ZNF518A, LDB2, BICC1, MAP1S, FAM171A2, EBNA1BP2, ZNF454, MED13L, ARNT2, ZNF266, SRF, LSG1, GEN1, LBX2, DCAF6, NRP2, SIX5, ZNF37A, BYSL, THAP8, PAPOLG, ZNF429, RBMS1, MYC, NFATC1, ZNF90, ZBTB25, MED12, SMG6, ADARB1, MED11, E2F1, KAZALD1, ZNF182, E2F2, PBX2, ZGLP1, MZF1, SUDS3, EXOSC8, ZNF526, SRSF9, SREBF2, ZNF398, BCOR, SACK1B, UTP20, ZKSCAN3, CHURC1, ZNF34, ZNF485, NCBP2, FOXO3, LZTR1, RBM8A, CREB5, ZNF205, NUFIP1, RFC3, RRP1, ZNF839, ZNF713, RBAK, NSA2, ZNF276, JARID2, MAGOHB, ZNF83, LRRFIP1, MXI1, HNRNPM, ZNF385A, PRDM1, FXR2, MXD3, ELF2, ZNF44, MAGOH, ZNF568, ZNF324, TCEA3, NR3C1, MED9, PAXIP1, KCMF1, PPFIBP2, PEDS1, AKTIP, ZNF782, JUND, STRBP, H4C2, ZNF613, ZNF169, ZC3H10, MEIS2, SF3B5, POLR2K, TEX15, MBNL3, PRIMPOL, DXO, MED4, MTHFSD, LRRC47, MND1, TFE3, ZBTB7B, EYA4, LMO4, ANKRD10, ZNF646, SRCAP, ZNF418, NR4A1, ZNF516, TEF, MYBL2, POLR3K, GTF3C3, TET1, LARP1, NRBF2, MED25, ZNF787, LARP4, H4C13, ONECUT3, ZNF420, CENPH, ZNF717, MEF2D, CPSF6, ZNF555, IRF2BP1, ERCC6, ZNF565, ZNF579, TAF1B, RELL2, GTF2H5, ATMIN, APLP2, TEAD4, H1-2, ZNF254, ZNF615, ZNF875, DEPDC1B, ZNF121, TAF5L, RBFOX2, KAT7, ZNF18, MECP2, NFATC2, SETD2, DCDC2, YY1, SP100, TRANK1, ZNF596, SMARCC1, ABCF3, CSTF2T, LSM1, SNRNP35, ZNF540, USF1, ZNF786, BHLHE41, MED27, ERCC1, ZNF302, H2AJ, TMEM131L, CPEB4, TAF9B, SKI, SLBP, POLR1E, NRG2, GTF2IRD2B, BRD7, RNMT, HES2, MED6, ZNF845, RBM27, ZNF438, ZBTB34, BRCA1, ZNF232, ZNF274, MEAF6, ZNF792, SKIC2, JRKL, DNMT3B, GTF2H1, ZNF766, ARID1B, RBM18, BCORL1, PRPF6, FANK1, PNRC1, DDX51, ZNF823, RORC, HHEX, ZSCAN5A, TAF3, GDF11, POLR3GL, ZNF486, NRARP, ZNF77, KRI1, ZNF490, ZFPM1, ZNF768, HNRNPA1, FTSJ3, ELP5, KDM2A, RSRC1, REPIN1, TCEANC2, ZNF107, ZNF180, HEXIM2, POU6F1, SMARCB1, PER3, PARP14, LSM11, ZC3H6, ELK3, DHX33, ACD, CPEB3, ZNF75A, TARS3, RRP7A, SERTAD2, ZFP41, HMGN2, TRMT10A, ZNF580, H2BC26, DBR1, ZNF138, INO80, MED28, ZNF345, FEM1C, NIP7, ZNF687, SUN1, SUGP2, LIMD1, RP9, HBP1, H1-10, SRRT, TENT2, ABLIM3, TIGD5, ZNF622, GRWD1, ZNF432, VDR, HIVEP1, SLC22A3, VPS72, ZBED4, ZNF765, SIGIRR, MED17, ZNF341, SSBP2, NKRF, TCF20, ADNP2, IRX2, PROX1, ZNF174, TET2, ZNF134, ZNF460, ETV1, ZNF141, DDX56, PDX1, ARHGEF2, GEMIN8, ERCC8, DDX24, ZNF560, YAP1, TCEA1, DDX27, TFAP2E, CCDC59, STAT1, PLEKHG6, ZMAT2, ELOA, RECQL, TANC1, EHF, FOXO4, CEP104, ZNF350, BCL9, LARP4B, RELB, ZDHHC11, MED30, ABTB3, LIN54, GTF2B, LYAR, ZNF611, TCEAL4, RBM48, DDB1, CEBPZ, EEPD1, SUGP1, POLR1D, SNRPF, MYBBP1A, FGD1, KRABD3, ZNF462, ZNF629, MTA2, SPTBN5, IFT54, BPNT1, PHF12, TRUB1, KDM7A, DNTTIP1, ESRP1, ZNF780A, IGF2BP2, HEXIM1, SUB1, ZNF337, ZNF551, GCFC2, ADAT1, ZNF557, RFXAP, EMG1, WBP4, SHISA8, DOHH, SNRPN, ACAP3, ZNF320, RFX5, E2F8, NR1D2, CC2D1A, ZNF512, PRPF38A, FOXP4, DEAF1, IRF6, FOXC2, LEF1, SMARCA4, HNRNPR, ZNF860, PTRHD1, SNRNP70, NOL6, PHF2, KIF3C, JDP2, LDB1, CIC, MTA3, LRCH4, CNOT6, ZNF250, ZNF700, TTF2, ZNF654, NELFB, UTP25, RBM26, SWAP70, RAD50, TOX2, LCORL, GAR1, ZNF230, TGIF1, ATOH8, ELK1, WDR12, KRABD5, TRMT13, ZNF527, FEM1A, KANSL1L, MSL2, MIER1, LARP1B, APOBEC3F, DROSHA, ZNF778, SERTAD1, TCEA2, CREBZF, RAD54L2, PQBP1, AP5Z1, NCBP1, HIVEP3, KMT5A, RRP36, SF1, SALL4, ZNF701, ZNF678, ZNF655, SNRPA1, BCL9L, KDM5A, SRSF10, GON4L, BOP1, ZNF512B, AKNA, DEPDC4, ZFAT, ZNF695, CDCA7L, RBM15B, WASL, MNT, ZNF672, LSM4, ZNF669, NLRC5, HNRNPL, ZNF8, ZNF79, PPFIBP1, ZNF14, PAIP1, GABPA, RPP40, RCAN3, PRR12, XPA, TRMT2A, ZNF143, CDH16, HMGA1, MYNN, ETV7, ZBTB7C, PABPC1L, GPATCH1, ZNF808, RBMX2, CELF4, JUN, TIGD3, DHX38, CCDC81, GNL2, ZNF451, MRTO4, ZNF142, CBFB, ZNF408, AHCTF1, NR2C2, ZNF397, KAT6B, ZNF382, PWP1, CENPT, TCF3, SRSF4, CSDE1, RRP9, MED29, LARP6, ZNF664, ZNF627, TBPL1, HMGXB3, SP6, MED21, ZNF24, ZCCHC9, PPARG, NCOR2, ZC3H8, TANK, TIGD1, POLR2E, TCEAL3, RSF1, TRIP13, SPATA7, NOP53, LSM10, AEBP2, DVL2, ATN1, TCF7, ZBTB6, MCM9, ZNF784, ZFP82, TMF1, ZNF592, ZNF593, RFXANK, GATAD2B, ZNF28, ZNF770, MTPN, THUMPD3, SNRPD1, SP110, EEF1D, ZNF57, TGS1, DKC1, EEF1B2, ZNF519, ZNHIT3, PARP12, SNAPC3, KMT5B, MYEF2, HDAC1, SNRPB, EXOSC1, ZBTB49, NLRC3, ANKAR, TAF6L, NEMF, SKOR1, NFYA, TARBP1, BBX, ZNF599, RRS1, MTREX, TFIP11, ZNF189, MED26, ANKRD46, ETV2, TEAD3, ZNF41, RBM10, ZNF628, ZHX2, DHX57, HNRNPAB, ZNF594, RBM22, ZNF22, NPAS2, IKZF2, NR6A1, DDB2, MXD4, ZNF333, ZNF747, BTF3L4, ETS2, ZC3H13, SMYD3, GTF2I, RAPGEF3, SMARCA1, ZNF785, NFKBIB, BCLAF1, ZNF777, SOX13, PUSL1, FOXK1, UBP1, RAD23A, THAP6, SOX12, TAF4, HMG20A, LEO1, PHC3, ZNF296, ZNF816, ZNF620, ZFP37, HMG20B, ZFP62, MDFI, ZNF48, ZNF821, ZNF764, CDC40, SP4, POLR1B, ZNF544, NFYB, IGF2BP3, BRAT1, HELB, HNF1A, SCAPER, FOSL2, RCOR2, PTBP3, RFX3, EXOSC6, HOXC4, ZNF559, CEBPB, TNRC6A, DZIP1L, SSH1, RRP12, ZNF33A, RELA, ZNF576, FOXK2, CBFA2T2, FOXJ1, H4C6, CLOCK, HDAC4, ARID1A, NAA16, RPP30, RBM23, SON, ETV6, RALY, H3C11, RB1, FOXO1, GLIS2, ZNF623, JMJD4, THUMPD1, WWTR1, GATA6, HDAC8, ZNF704, ZNF841, CENPK, ZSCAN25, ZNF45, IRF2BP2, DNMT3A, TAX1BP3, ZNF707, ZNF691, ZNF304, ZNF92, ZNF256, ESR2, TULP3, CTPS1, MAFK, KATNAL1, SERTAD3, DTD1, ZNF530, STAT2, WDR36, ZNF76, KDM4D, HELZ2, SURF6, RFC2, ZNF384, PGBD1, ZNF577, WIZ, ZNF630, ARID3A, ZNF281, YEATS4, MSANTD4, ZC3H3, AHRR, GTPBP4, MCRS1, CASZ1, H3C6, DCP1A, UTP18, RUNX1, FOXM1, RBM3, CASKIN1, CCNL2, ZNF710, DCTN1, ZNF581, XPC, ZNF449, NFIC, MAP6, ORC5, ZC3H11A, RIOX2, RBM12B, ATF7IP2, ZNF711, TIGD6, FAM32A, CPSF3, RMI2, FOXC1, ARID3B, MRGBP, GTF2A2, ZNF391, DHX34, LENG9, ZNF626, TRERF1, ZMIZ1, TRA2B, FMR1, BRD3, RNASEH2A, SAV1, MED22, BCCIP, ZBTB11, GEMIN7, TGIF2, HLA-DRB5, RWDD4, ZBTB2, NOM1, POLR3G, PTOV1, ETS1, SIM2, KDM3B, SP5, WDR46, IRF2, MED7, ABI2, H4C8, TSN, ZNF215, KDM6B, ZNF407, ZFP69, ZNF74, ZNF552, RBL2, ZFP1, BHLHE40, E2F3, ZNF501, HDAC10, ELF1, ANKRD49, ZNF280B, PIR, MAFF, HMGN4, ZNF813, GEMIN4, ZNF69, ZNF517, AGO3, SCML1, MRI1, H4C4, FOSL1, COPS3, ZNF2, HMGB1, ARL6IP4, ZNF319, ZNF649, ZNF441, GPATCH8, RRN3, FOXO6, ERCC2, MED23, MAK16, MED13, TRUB2, NEO1, UTP4, POP5, ZNF235, SMYD2, ZNF385C, ZNF140, ABT1, ZSCAN12, DMAP1, PLXNA1, FUBP1, KMT5C, ZNF618, PBX3, POU2F3, BRD4, PRKRIP1, TCEANC, PLXND1, CNOT8, H1-0, ZNF117, LYL1, ZNF575, GTF2H3, ZBED3, GTF3A, SRRM2, OGA, H4C1, ZNF500, RAD23B, JRK, CWF19L1, DEPDC5, BMAL1, GEMIN6, SRSF11, TAF1, SIRT6, REXO4, POLRMT, GNL3, SF3A2, DDX59, ZNF282, ZNF222, SOWAHD, GMEB1, CREBBP, FBL, C9orf43, ZNF404, IFIH1, ZBTB26, SNRPB2, DUSP28, ZNF217, ZKSCAN8, EXOSC3, SLC4A1AP, BATF2, RBM4, CWC22, MAML1, KDM8, EXOSC9, RPAP1, SOX5, TCF7L1, ANKRD42, LMCD1, TFAP2C, TOR1AIP1, ZNF583, ZFP30, CHD1L, UPF3B, MAZ, PARPBP, H4C5, KDM5B, ZNF709, RAPGEF6, SP140L, ZFP3, FOXJ3, ZNF605, ACRBP, ZNF641, SNRPG, ZNF17, ZNF497, PHF5A, PRPF40A, NRP1, ZNF595, BICD1, KAT5, ZNF224, ANKRD1, CWC15, SLC29A3, DHX35, TET3, ZNF570, KDM1A, CSTF2, HDAC3, CELF1, SREBF1, FOS, RASSF7, ZNF800, PBDC1, GTF3C1, KDM6A, AGRN, ELF4, PAX8, RPA3, POLR2H, DDX17, RRP1B, ZNF644, STAT3, UBN2, ID3, ZNF524, MRTFB, CHRAC1, CTIF, LCOR, SNRNP40, ZNF428, KDM4C, SPDEF, ZNF440, ZNF75D, ZNF547, ZNF506, H1-4, KDM5D, ZNF513, ZNF584, HMGB3, TDG, FOXL1, NSUN5, ETV3, ZNF746, TCF4, THAP4, ZNF703, THAP2, PRDM4, AARSD1, IMPACT, MAX, ZBTB48, EAF1, ZNF318, ZBTB37, SNAPC4, BUD31, KDM4A, PREX1, RAVER1, GTSE1, TRAFD1, ZNF324B, MSX2, HNRNPH3, ZNF106, E2F5, ZBTB38, POP7, NELFCD, ZBTB39, OSR1, POLR3D, ZNF597, STAT5B, ARHGEF10L, ORC4, ZNF718, CEBPG, GTF3C2, ASCL2, SAMD4B, KLF16, TAF8, DZIP1, NRAS, GPN1, ZFHX2, CHAMP1, DDX46, POLR2I, ZNF550, IGHMBP2, ZNF776, ERCC4, RUNX2, CARHSP1, DNAAF9, ZNF688, H1-5, IRX5, BPTF, PUM1, ZNF414, NCOA3, RBM12, AIMP1, KCNH8, ZNF574, ZSCAN29, POLR1F, POLR2F, HNRNPA1L2, DIP2B, GMEB2, ETV5, NOP2, ZNF548, NCOA4, RBM14, ZBTB46, MYCN, KDM3A, REM2, PRDM5, TBX19, PRPF40B, ANKRD6, SIN3B, SMARCD1, AGO4, THOC3, ZKSCAN5, HDAC5, ZNF761, H2AC16, UTP14A, KLF11, DIDO1, ZNF677, ZNF419, ZNF211, TADA2B, ZFX, ZNF528, ZNF346, TRMT1L, CTBP1, ATXN1, PAIP2B, ZNF589, DEPTOR, ZIK1, ORC6, BRD1, CNOT7, FOXI1, ZNF775, ZNF417, IRF1, ZNF329, MED31, AHDC1, GLYR1, TLE2, ZNF830, RTF1, ZBTB18, KLF2, HMGB2, GTF2IRD1, PTBP2, RHOXF1, UPF3A, TCERG1, ZNF511, ZNF70, MIER2, ZNF585A, SAP30L, ZNF221, TNS4, PHF1, ZNF234, SUPT7L, ELK4, PRICKLE1, ZNF569, ZRSR2, CST2
